Paper: PMC3483815
Gene lists read by software from the paper's tables and supplementary files (Rummagene). Names were converted to human gene symbols, whatever the organism studied; row order is not kept.

Column: MI2012-495934.nxml--Gene
Caption: Additionally, AKT1 gene expression was correlated to both RORC (Table 6) and CD38 expressions (**Table 8**)  Spearman's rank correlation testGeneeIL-2rPIL-10IL-12ATGFB2TNFSF10TNF-αAKT1GATA-3STAT4CCR6
Genes (5): IL10, IL12A, IL1B, IL2, IL6

Column: MI2012-495934.nxml--Genes
Caption: Additionally, AKT1 gene expression was correlated to both RORC (Table 6) and CD38 expressions (**Table 8**)  Spearman's rank correlation testGeneeIL-2rPIL-10IL-12ATGFB2TNFSF10TNF-αAKT1GATA-3STAT4CCR6
Genes (7): IL12A, TNFSF10, IL6, IL10, IL2, IL5, TGFB2

Column: MI2012-495934.nxml--Cytokines
Caption: Additionally, AKT1 gene expression was correlated to both RORC (Table 6) and CD38 expressions (**Table 8**)  Spearman's rank correlation testGeneeIL-2rPIL-10IL-12ATGFB2TNFSF10TNF-αAKT1GATA-3STAT4CCR6
Genes (7): IL5, IL2, IL13, IL6, IL10, IL1B, IL4

Column: MI2012-495934.nxml--SLE
Caption: Additionally, AKT1 gene expression was correlated to both RORC (Table 6) and CD38 expressions (**Table 8**)  Spearman's rank correlation testGeneeIL-2rPIL-10IL-12ATGFB2TNFSF10TNF-αAKT1GATA-3STAT4CCR6
Genes (5): IL10, IL2, IL6, IL13, IL1B

Column: MI2012-495934.nxml--Unnamed_3
Caption: Additionally, AKT1 gene expression was correlated to both RORC (Table 6) and CD38 expressions (**Table 8**)  Spearman's rank correlation testGeneeIL-2rPIL-10IL-12ATGFB2TNFSF10TNF-αAKT1GATA-3STAT4CCR6
Genes (8): TGFB2, CCR6, STAT4, IL12A, TNFSF10, AKT1, IL10, IL2

Column: MI2012-495934.pdf-1-Gene1
Genes (22): GATA3, ZAP70, ACTB, CD247, AKT1, IL12A, MAPK1, TGFB2, IFNG, CD38, FOXP3, CCR6, IL6, RORC, TNFSF10, TBX21, GAPDH, TNF, IL10, IL5, STAT4, IL2

Column: MI2012-495934.pdf-2-Cytokinesa_b
Genes (6): IL10, IL13, IL6, IL2, IL5, IL4

Column: MI2012-495934.pdf-3-Unnamed_0
Genes (5): IL10, IL12A, OCA2, IL6, IL2

Column: MI2012-495934.pdf-4-Unnamed_0
Genes (7): STAT4, TBX21, AKT1, MAPK1, RORC, GATA3, OCA2

Column: MI2012-495934.pdf-4-Unnamed_5
Genes (8): IL5, IL12A, OCA2, TGFB2, TNFSF10, IL2, IL6, IL10

Column: MI2012-495934.pdf-5-Unnamed_3
Genes (7): IL2, TNFSF10, AKT1, IL12A, TGFB2, IL10, OCA2
